Paper: PMC10011112
Gene lists read by software from the paper's tables and supplementary files (Rummagene). Names were converted to human gene symbols, whatever the organism studied; row order is not kept.

Column: Table_1.XLSX-sTable_1-Unnamed_3
Caption: for MI (78 SNPs), IS (30 SNPs), and VTE (22 SNPs) are presented in **Supplementary Tables S1–S3**  Click here for additional data file
Genes (51): ABO, AHDC1, APOE, ARHGAP42, ATP2B1, ATXN2, BMP1, CARF, CCDC97, CELSR2, COL4A1, CYP17A1, DAB2IP, EDNRA, FCHO1, FGD5, FHL5, FN1, GID4, GUCY1A1, HHIPL1, HNF1A, IL38, IL6R, IPO9, JCAD, KALRN, KCNK5, LAMB2, LIPA, LPA, MIA3, MRAS, N4BP2L2, NOS3, PARP12, PCSK9, PDE1A, PDLIM5, PHACTR1, PLPP3, RSPH6A, SCARB1, SMAD3, SMG6, TDRKH, THADA, TNS1, ZC3HC1, ZHX3, ZNF652

Column: Table_1.XLSX-sTable_3-Unnamed_3
Caption: for MI (78 SNPs), IS (30 SNPs), and VTE (22 SNPs) are presented in **Supplementary Tables S1–S3**  Click here for additional data file
Genes (18): ABO, C1orf198, C4BPA, CYP4V2, F11, F2, F5, FGA, GRK5, MPHOSPH9, NUGGC, PLCG2, PLEK, SLC44A2, SMG6, STX10, TSPAN15, ZFPM2
